Paper: PMC6233707
Source: Rummagene, which extracts columns of genes from supplementary tables. Genes are given as human symbols even where the study used another organism, and not in the table's order.

Column: ijnrd-11-291.nxml--Gene
Caption: genotypes were discovered and thought to represent groups sharing the same phenotypes of BS (**Table 1**)  Genetics of Bartter syndrome and typical clinical findingsSLC12A1KCNJ1CLCNKBBSNDCLCNKA CLCNKBMAGE-D2CASR
Genes (6): BSND, CASR, CLCNKB, KCNJ1, MAGED2, SLC12A1
